Paper: PMC8540921
Source: Rummagene, which extracts columns of genes from supplementary tables. Genes are given as human symbols even where the study used another organism, and not in the table's order.

Column: pathogens-10-01270.nxml--Gene
Caption: mRNA quantification of 31 immune molecules relevant to the human immune response to Ct (**Table 1**)  Gene regulation induced by Ct infection in porcine oviduct epithelial cells (pOECs). mRNA fold changes between Ct infected and MOCK-infected pOEC lines from six individual pigs was calculated via NanoString at 6, 12, 24, 36, and 48 h post infection (hpi). Data were analyzed by NanoString n solver software by comparing gene counts between neg and pos samples including the integrated statistical analysis: grey cells indicate significant differences with p < 0.05ADAMTS9CCL20CCL4CMPK2CSF3CXCL10CXCL11CXCL8CXCL9EBI3Flt-3LHERC5ICAM1IL-1 alphaIL-10IL-15IL-16IL-1RAIL-6IL-7MMP-2MMP-9MX1MX2NEURL3OAS2RANTESSAA2TGF-bTNF-alphaVEGFAverage
Genes (26): MMP9, MX1, CXCL10, HERC5, CXCL8, EBI3, ADAMTS9, CCL20, NEURL3, CMPK2, CXCL9, CXCL11, MMP2, ICAM1, CCL4, OAS2, IL10, IL7, VEGFA, IL15, IL6, TNF, CSF3, CCL5, SAA2, MX2
